Source: Rummagene, which extracts columns of genes from supplementary tables. Genes are given as human symbols even where the study used another organism, and not in the table's order.

Genes (23): BRCA1, BRCA2, BRIP1, ERCC4, FAAP100, FANCA, FANCB, FANCC, FANCD2, FANCE, FANCF, FANCG, FANCI, FANCL, FANCM, MAD2L2, PALB2, RAD51, RAD51C, RFWD3, SLX4, UBE2T, XRCC2
Column: 41467_2020_16718_MOESM9_ESM.xlsx-Supplementary_Figure_6a-Unnamed_0

Genes (42): BLM, BRCA1, BRCA2, BRIP1, EME1, EXO1, FANCM, FBH1, GEN1, HR, INO80, MRE11, MUS81, NBN, PALB2, PARPBP, RAD50, RAD51, RAD51B, RAD51C, RAD51D, RAD52, RAD54B, RAD54L, RBBP8, RECQL4, RECQL5, RMI1, RMI2, RPA1, RPA2, RPA3, SFR1, SLX1A, SLX4, SMARCAL1, SWSAP1, TOP3A, WRN, XRCC2, XRCC3, ZRANB3
Column: 41467_2020_16718_MOESM9_ESM.xlsx-Supplementary_Figure_6a-Unnamed_2

Genes (58): BLM, BRCA1, BRCA2, CCNA1, CCNB1IP1, CNTD1, DMC1, DMRTC2, EXO1, FKBP6, HFM1, HORMAD1, HSPA2, HUS1, MCM8, MCPH1, MEI1, MLH1, MLH3, MND1, MRE11, MSH4, MUS81, NABP2, NBN, NEK1, PIWIL2, PPP1CC, PSMC3IP, RAD21, RAD21L1, RAD50, RAD51, RAD52, RAD54L, REC114, REC8, RMI1, RPA1, RPA2, RPA3, SMC1A, SMC1B, SPATA22, SPO11, STAG3, SUN1, SYCE1, SYCE2, SYCE3, SYCP1, SYCP2, SYCP3, TEX11, TEX12, TOP3A, TRIP13, WAPL
Column: 41467_2020_16718_MOESM9_ESM.xlsx-Supplementary_Figure_6a-Unnamed_4

Genes (22): APEX1, APLF, APTX, FEN1, LIG1, LIG3, MBD4, MPG, MUTYH, NEIL1, NEIL2, NEIL3, OGG1, PARG, PARP1, PARP2, PNKP, POLB, SMUG1, TDG, UNG, XRCC1
Column: 41467_2020_16718_MOESM9_ESM.xlsx-Supplementary_Figure_6a-Unnamed_6

Genes (8): MLH1, MLH3, MRC1, MSH2, MSH3, MSH6, PMS1, PMS2
Column: 41467_2020_16718_MOESM9_ESM.xlsx-Supplementary_Figure_6a-Unnamed_8

Genes (21): APLF, CYREN, DCLRE1C, H2AX, LIG1, LIG3, LIG4, MRE11, NHEJ1, PARP1, PAXX, POLL, POLQ, PRKDC, RAD50, RBBP8, WRN, XRCC1, XRCC4, XRCC5, XRCC6
Column: 41467_2020_16718_MOESM9_ESM.xlsx-Supplementary_Figure_6a-Unnamed_10

Genes (360): AASDH, ABI2, ACTR5, ADAR, AGO1, AHDC1, AIP, ALMS1, AMOT, AMOTL1, ANAPC1, ANAPC4, ANP32E, APC, ARHGAP29, ARHGAP32, ARHGAP35, ARHGAP8, ARID1A, ARID1B, ATG2B, BAHCC1, BCAR1, BCAS3, BCL11A, BCL11B, BCL9, BCOR, BCR, BEND3, BICRA, BRCA2, BRIP1, BRK1, CAP1, CCDC138, CCDC14, CCDC18, CCDC77, CCDC88A, CCSER2, CDK16, CDKN2AIP, CECR2, CELF1, CELF2, CENPF, CEP112, CEP128, CEP131, CEP152, CEP164, CEP170B, CEP192, CEP295, CEP63, CEP85, CGN, CGNL1, CIP2A, CNOT1, CPSF1, CPSF2, CROCC, CRTC3, CSPP1, CSTF2, CTBP2, CTNNB1, CUX1, DCP1A, DCP1B, DCTN5, DENND4C, DLG5, DNAJA3, DOCK7, DPF1, DPF2, DPYSL4, DSN1, DST, E2F6, EDC4, EIF4ENIF1, ELP1, ELP4, ENTR1, EPB41L2, EPPK1, ESS2, ETAA1, ETFB, EXOC4, FAM120B, FAM135A, FBRS, FGD4, FIGNL1, FLI1, FLNB, FNBP4, FOXC1, FUBP1, FUBP3, GAPVD1, GCOM1, GFPT1, GGA3, GIT2, GLI3, GNB1, GOLGB1, GORASP2, GPI, GPSM1, GRIP1, GSE1, GTF2I, GTF3C4, HAUS4, HAUS6, HDDC2, HECTD1, HELZ, HIP1, HIVEP2, HROB, HSD17B10, HSD17B4, HSPA9, IFT27, IFT74, INTS9, IRAK1, IRF2BP1, IRF2BPL, IST1, ISY1, JCAD, KANK2, KATNB1, KDM1A, KDM3A, KDM4A, KDM6A, KHSRP, KIAA0753, KIAA1217, KIAA1671, KIF11, KIF7, KLC1, KLC2, KMT2C, KMT2D, KNL1, LATS2, LDHB, LIN54, LMNB2, LSM6, LZTS1, LZTS2, MAD2L2, MAGED1, MAPRE2, MASTL, MCM8, MCM9, MEIOC, MIS18BP1, MLH1, MORC4, MPDZ, MPHOSPH9, MRTFB, MTFR1L, MYBL2, MYO1C, N4BP1, NAB1, NAE1, NCOA1, NCOA2, NCOA3, NCOA5, NCOR1, NCOR2, NEDD1, NEK9, NFRKB, NME1-NME2, NOS1AP, NPHP4, NUDCD3, NUP133, NUP155, NUP62, NUP98, ODF2, OFD1, P4HA1, PALB2, PALD1, PALS1, PAN2, PATJ, PAXIP1, PCM1, PCNA, PCNT, PDIA4, PEAK1, PEX5, PFDN1, PHLDB2, PIBF1, PITX1, PKP4, PLEKHA6, PLEKHA7, PLEKHG1, PLS1, POM121, POM121C, PPIB, PPP1R13B, PPP2R5C, PPP2R5D, PPP2R5E, PPP4C, PPP4R2, PPP6R3, PRDM16, PRIM2, PRKAG1, PRR12, PRRC2B, PSME3, PTPN14, PUM1, QKI, QRICH1, QSER1, R3HDM1, RAB34, RANBP3, RAPH1, RASSF7, RASSF8, RAVER1, RBM10, RBM12, RBM12B, RBM20, RBM27, RBM4, RBM47, RBM5, RC3H1, RC3H2, RECQL5, RESF1, RFX1, RGPD3, RGPD8, RMI2, RNF20, RNF8, RPA1, RPA2, RPA3, RPGRIP1L, RREB1, SALL2, SEC13, SEC16A, SEC23A, SEC23B, SEC24B, SF3A3, SF3B3, SFXN1, SH3RF1, SHROOM3, SIPA1L1, SIPA1L2, SIPA1L3, SKI, SLAIN1, SLC25A13, SLX4, SMARCAL1, SMG7, SMG8, SNAP23, SNX1, SPDL1, SSX2IP, STAM2, STAMBP, STIL, STK3, SUFU, SUGP1, SYAP1, SYNCRIP, SYNE1, SYNE2, SYNM, TAF1, TAF6, TASOR, TASOR2, TBC1D31, TFAP2C, TFIP11, TIAL1, TLE1, TLE3, TNRC6A, TNRC6B, TNRC6C, TOP3A, TOPBP1, TRAF7, TRIM24, TRIM27, TRPS1, TSLIG3B, TTC28, TTC4, TUFT1, UNC45A, UNK, USF1, USP54, VCL, VPS33B, WDR33, WIZ, WRNIP1, YEATS2, YJU2, ZBTB10, ZBTB21, ZBTB9, ZCCHC8, ZHX3, ZMYM2, ZMYM3, ZMYM4, ZNF106, ZNF318, ZNF451, ZNF592, ZNF629, ZNF687, ZZZ3
Column: 41467_2020_16718_MOESM4_ESM.xlsx-NtBioID_MS-Protein_Name
Caption: region with homology to proline-rich protein 18 (PRR18), a protein of unknown function (Fig. **2**)  Supplementary Data 2

Genes (434): AASDH, ADAR, AGO1, AGO2, AHDC1, AIFM1, AIP, AKAP8, AKAP8L, ALMS1, AMOT, AMOTL1, ANAPC1, ANAPC4, APC, AQR, ARHGAP32, ARHGAP8, ARID1A, ARID1B, ARID2, ARID5B, ARNT, ASDURF, ASPH, ATP2B1, ATXN10, BAHCC1, BAP1, BCL11A, BCL11B, BCL9, BCOR, BCR, BEND3, BIN3, BRCA1, BRCA2, BRCC3, BRIP1, BRWD1, CBLL1, CCDC18, CCDC77, CCNB1IP1, CCP110, CCSER2, CDK13, CDKN2AIP, CECR2, CELF1, CELF2, CENPF, CEP131, CEP152, CEP164, CEP170B, CEP192, CEP295, CEP63, CEP85, CGN, CGNL1, CIP2A, CNOT1, CNOT11, CPSF1, CPSF2, CREBBP, CROCC, CSPP1, CSTF1, CSTF2, CTBP2, CTNNB1, DCAF7, DCP1A, DCP1B, DEAF1, DENND4C, DLD, DLG5, DNAJA3, DNAJC7, DNMBP, DOCK4, DPF1, DPF2, DPYSL4, DST, E2F6, EDC4, EIF3K, EIF4ENIF1, ELF2, ELP1, EMSY, ENTR1, EPC2, EPPK1, ESRP2, ESRRA, ESS2, ETAA1, EYA3, FAM135A, FBRS, FIGNL1, FKBP15, FLNB, FLOT2, FNBP4, FOXC1, FOXK1, FUBP1, FUBP3, GAPVD1, GET4, GFPT1, GGA3, GINS3, GIT2, GK, GLI3, GMEB2, GNB1, GOLGB1, GPATCH11, GPI, GPS2, GRN, GSE1, GTF2I, GTPBP2, HAUS4, HAUS5, HAUS6, HDDC2, HECTD1, HELZ, HIVEP1, HROB, HSD17B10, HSPA9, IARS1, ICE1, IFT27, IFT74, INTS4, INTS9, IRAK1, IRF2BP1, IRF2BPL, ISY1, JCAD, KANK2, KCTD3, KDM1A, KDM2B, KDM3A, KDM5C, KDM6A, KHSRP, KIAA0753, KIAA1217, KIAA1671, KIAA1958, KIF11, KIF7, KLC1, KLC2, KMT2C, KMT2D, KNL1, KRT16, LARS1, LATS2, LCOR, LDHB, LIN54, LIN9, LMNA, LMO7, LSM2, LUZP1, LZTS1, LZTS2, MAD2L2, MAGED1, MAML1, MAPRE2, MARF1, MASTL, MCM2, MCM8, MCM9, MED15, MED17, MEIOC, MEX3A, MIDEAS, MIPOL1, MIS18BP1, MLF2, MORC4, MPDZ, MPHOSPH9, MRPS22, MRTFB, MSANTD2, MTMR6, MTMR9, MTPAP, MYBL2, N4BP1, NAB1, NAE1, NCOA1, NCOA2, NCOA3, NCOA5, NCOR1, NCOR2, NEDD1, NELFA, NFIB, NFIX, NFRKB, NHSL2, NIN, NME1-NME2, NOTCH2, NUDCD3, NUP107, NUP133, NUP155, NUP210, NUP62, NUP93, NUP98, ODF2, OFD1, OGT, OTUD5, P4HA1, PABPN1, PALB2, PALD1, PALS1, PAN2, PATJ, PATL1, PAXIP1, PCID2, PCM1, PCNA, PCNT, PEAK1, PEX5, PFDN1, PHC3, PIBF1, PITX2, PKP4, PLEKHA7, PLEKHG1, PML, POC1B, POLR2A, POLR2B, POM121, POM121C, PPP1R13B, PPP4C, PPP4R2, PPP6R3, PRDM16, PRDX4, PRIM2, PRKAA1, PRMT2IP, PRR12, PRRC2B, PRUNE1, PTGR3, PTPN14, PUM1, QKI, QRICH1, QSER1, R3HDM1, RAB13, RAB18, RAB34, RAPH1, RASSF7, RASSF8, RAVER1, RB1, RBM10, RBM11, RBM12B, RBM20, RBM27, RBM33, RBM4, RBM5, RBM6, RC3H1, RC3H2, RECQL5, RESF1, RGPD3, RHOG, RHOT2, RING1, RNF169, RNF214, RNF8, RNGTT, RPA1, RPA2, RPA3, RPGRIP1L, RPRD2, RREB1, SALL2, SAP130, SBNO1, SCFD1, SEC16A, SEC23A, SEC23B, SEC24A, SEC24B, SF3A2, SF3A3, SFXN1, SHMT2, SIPA1L1, SIPA1L2, SIPA1L3, SIRT2, SIX4, SKI, SLAIN1, SLC25A13, SLFN11, SMARCAL1, SMARCE1, SMG7, SMG8, SPDL1, SRCIN1, SSX2IP, STAM2, STIL, STK3, SUFU, SUGP1, SUGP2, SUPT5H, SYNM, SYNRG, TAF1, TAF6, TAF7, TASOR, TASOR2, TBC1D31, TBK1, TCF3, TET2, TFAP2A, TFAP2C, TFIP11, TIAL1, TLE1, TLE3, TNRC6A, TNRC6B, TNRC6C, TOP3A, TOPBP1, TRIM24, TRIM27, TRIM33, TRIP13, TRPS1, TSHZ3, TSLIG3B, TTC28, TTF2, UBN2, UNC45A, UNK, USF1, USP54, USP9X, VCL, VCPIP1, WDCP, WDHD1, WDR33, WDR62, WIZ, WRNIP1, YEATS2, ZBTB10, ZBTB21, ZBTB5, ZBTB9, ZC3H7B, ZC3HC1, ZCCHC8, ZEB2, ZGPAT, ZHX3, ZMIZ2, ZMYM2, ZMYM3, ZMYM4, ZNF106, ZNF217, ZNF318, ZNF451, ZNF507, ZNF592, ZNF629, ZNF687, ZNF703, ZNF8, ZNF830, ZZZ3
Column: 41467_2020_16718_MOESM4_ESM.xlsx-CtBioID_MS-Protein_Name
Caption: region with homology to proline-rich protein 18 (PRR18), a protein of unknown function (Fig. **2**)  Supplementary Data 2

Genes (306): ABCD3, ACACA, ACACB, ACAT1, ACBD3, ACLY, ACTC1, ACTN1, AGO2, AIFM1, AIP, ALDH18A1, ANAPC7, ANKMY2, ANXA1, APTX, ARF4, ARL1, ATP1A1, AURKA, BAG2, BAG4, BAG5, BANF1, BLM, BUB3, CAPZA1, CAPZB, CARM1, CCT2, CCT5, CCT6A, CDK4, CDKN2A, CEP170, CHEK1, CKAP4, CNP, CPNE3, CPVL, CSDE1, CTBP1, CTPS1, CUL2, DARS1, DCAF7, DCTN1, DCTN2, DDB1, DDX21, DHX30, DLX1, DNAJA1, DNAJA2, DNAJA3, DNAJC7, DOCK7, DPM1, DSEL, DSG2, ECH1, ECI2, EIF2S3, EIF3C, EIF3E, ELP1, ELP2, ELP3, EPRS1, FAR1, FARSA, FARSB, FBL, FHL3, FLAD1, FLII, FXR1, GALK1, GANAB, GCAT, GNB1L, GRB2, GRPEL1, GTF3C4, GTF3C5, HACD3, HAX1, HDAC2, HDHD5, HERC2, HIRA, HMBOX1, HNRNPA0, HNRNPA3, HNRNPL, HNRNPR, HOXD13, HROB, HSD17B10, HSPA2, HSPA4, HSPA4L, HSPA5, HSPBP1, HSPH1, IARS1, IGF2BP1, IKBKG, ILF3, INPP5K, IPO4, IPO7, IRS4, KANK2, KARS1, KBTBD6, KCTD12, KCTD6, KEAP1, KHSRP, KIF2A, KLHL12, KLHL22, KPNA1, KPNA2, KPNB1, KRT4, LANCL2, LEMD2, LIG3, LMNA, LMNB1, LRPPRC, MAP7D1, MAPK1, MAPK14, MAPK9, MATR3, MCCC2, MCM3, MCM4, MCM5, MCM7, MCM8, MCM9, MCMBP, MDN1, MECP2, METTL13, MLF2, MRE11, MRPL39, MRPS27, MRPS34, MSH2, MSH3, MTA2, MTHFD1L, MTHFD2, MYCBP2, MYH9, NEURL4, NKRF, NMD3, NME1, NT5DC2, NUDT21, NUP155, NUP214, OBSL1, OGT, ONECUT2, OPA1, PABPC4, PAICS, PARP1, PARP2, PDCD2L, PFKP, PFN2, PGAM5, PHB1, PLD3, PLK1, PLRG1, PLS3, POLDIP2, POLDIP3, POLR2B, PPIA, PPIL2, PPP2CA, PPP2R1A, PPP2R2A, PPP3CA, PPP3CB, PPP5C, PPP6R3, PRDX3, PRDX4, PRKDC, PRMT1, PRMT5, PSMA4, PSMC3, PSMD2, PTGES3, PYCR3, RAD50, RAD52, RAE1, RARS1, RBBP4, RBMX, RCC2, RCOR1, RFC1, RFC3, RFC5, RHOT2, RMI1, RMI2, RNH1, RPA1, RPA2, RPA3, RPN1, RPS7, RPTOR, RREB1, RTCB, RUVBL2, SALL2, SAMHD1, SATB2, SCO1, SCO2, SDHA, SDHB, SEC23B, SF3B1, SLC25A22, SLC27A4, SMARCA4, SMARCAL1, SMARCC1, SMARCC2, SMARCE1, SMC2, SMC4, SNRPN, SNX29, SRSF7, SSBP1, SSR1, SSRP1, STRAP, STUB1, SUGT1, SUPT16H, TARS2, TBCE, TCP1, TDP1, TECR, TFAM, TFAP2A, THEM6, TIMM50, TMPO, TNRC6A, TOP1, TOP2A, TOP3A, TP53, TPM3, TPRA1, TRIM27, TRIM28, TRIP13, TRMT2A, TUBB4A, TWNK, TXN, TXNDC5, UBA1, UNC45A, USP11, USP7, USP9X, UTRN, VARS1, VDAC2, VPS13D, VPS35, VRK3, WDR26, WDR6, WRAP73, XRCC1, XRCC5, XRCC6, ZFHX4, ZIC2, ZNF281, ZNRD2
Column: 41467_2020_16718_MOESM4_ESM.xlsx-HA-IP_MS-Protein_Name
Caption: region with homology to proline-rich protein 18 (PRR18), a protein of unknown function (Fig. **2**)  Supplementary Data 2

Genes (303): ABCB10, ABCD3, ACCSL, ACIN1, ACSL3, ACTN4, AHNAK2, AKAP17A, AP3M1, APEX1, ARF3, ARID3B, ARPC1B, ATP2B1, ATP5MK, ATRIP, BIVM-ERCC5, BLM, BLTP3A, BRCA1, BRCA2, BRI3BP, BRIP1, BUD31, C19orf53, CAPN2, CBLL1, CCDC86, CCNT1, CD2AP, CDC42BPA, CDC5L, CDK11B, CEBPZ, CERS2, CFAP20, CHAF1A, CHAF1B, CHAMP1, CHERP, CHLSN, CHTF18, CHTF8, CIAPIN1, CIC, CISD1, CISD2, CLIC4, CLSPN, COPG2, CORO1B, COX6C, CPSF1, CSTF3, CUX1, CWC15, CWF19L2, CYP3A43, DCLRE1A, DDX18, DDX23, DDX39A, DGCR8, DHCR24, DHX15, DHX16, DHX38, DIDO1, DNAJC1, DNTTIP2, DOT1L, DYNC1H1, EEF2, EHMT1, EMSY, ETAA1, EXOC4, FASTKD4, FUNDC2, GCLM, GEMIN5, GPATCH1, GSTZ1, GTF2A1, GXYLT1, H1-5, H2BC11, HACD2, HASPIN, HDGFL2, HIGD1A, HMGA2, HMGB2, HMGN2, HNRNPL, HROB, HSD17B11, HSP90AB1, HTATSF1, IQGAP1, JMJD1C, KCNB1, KDM3B, KIF22, KIF4A, KIFC1, KLHDC4, KMT2B, KNL1, KNOP1, KRI1, KRT10, KRT16, KRT18, KRT6A, L3MBTL3, LCOR, LRRC59, LYAR, LYPLA2, MAZ, MCM4, MDK, METTL1, MFAP1, MGAT2, MRPL36, MRPS11, MRPS14, MRPS15, MRPS17, MRPS24, MRPS5, MRPS9, MT-ATP8, MYO5A, MYSM1, NACA, NACC1, NASP, NBN, NCAPD3, NCAPH, NCOR1, NDUFB4, NFIA, NFIB, NOC2L, NOC3L, NOL7, NOM1, NOP56, NOP58, NR2C1, NRDE2, NSA2, NSUN4, NUFIP2, NUP205, ORC3, OSBP, OTULINL, PALB2, PARP1, PCBP1, PDIA4, PDLIM1, PDS5A, PEX3, PKDREJ, PLEKHA1, PNISR, PNKD, PNN, POGZ, POLA1, POLH, POMGNT1, PPP2CA, PRAF2, PRIM2, PRIMPOL, PRPF3, PSMD3, PSMD4, PSME3, RAB10, RAB13, RACGAP1, RAD17, RAD18, RAD21, RAI1, RANBP3, RBM11, RBM12, RBM17, RBM20, RBM25, RBM33, RECQL, REV1, REV3L, REXO4, RFX1, RNPS1, RPA1, RPA2, RPL10A, RPL23A, RPL35A, RPS15A, RPS26, RPS6KA5, RRP1, RSBN1L, RSL1D1, RSL24D1, RTN3, SAFB2, SAP130, SART1, SBNO1, SCAF1, SCAF4, SCCPDH, SCML2, SEC22B, SEC62, SEC63, SENP3, SETD2, SF3A1, SF3B1, SF3B3, SFXN1, SFXN4, SGPL1, SIN3A, SLC27A4, SLC4A1AP, SLFN11, SMARCA5, SMARCAL1, SMARCC2, SPDL1, SRP14, STMN1, STT3A, STT3B, SUGP1, SUPT16H, SUPT5H, TAF1, TECTA, TFIP11, THOC2, THOC5, THRAP3, TIMM50, TMED10, TMEM120A, TMPO, TOP3A, TOPBP1, TPR, TRIM25, TRMT1L, TXNL1, UBA2, UIMC1, UNC45A, UTP20, UTP3, VPS13C, WBP11, WDHD1, WDR33, WDR43, WDR70, WRN, WWOX, XPO5, YEATS2, YTHDC2, ZBTB21, ZBTB33, ZBTB35, ZC3H11A, ZC3H14, ZC3H4, ZDBF2, ZKSCAN4, ZMPSTE24, ZMYM1, ZMYM4, ZNF148, ZNF280C, ZNF318, ZNF451, ZNF592, ZNF616, ZNF830
Column: 41467_2020_16718_MOESM3_ESM.xlsx-Sheet1-Protein_Name
Caption: a Schematic of the protocol used to identify RPA**1**  Supplementary Data 1

Paper: PMC7290032
